Paper: PMC3839889
Gene lists read by software from the paper's tables and supplementary files (Rummagene). Names were converted to human gene symbols, whatever the organism studied; row order is not kept.

Column: pone.0081712.s003.docx-0-Gene_name; pone.0081712.s003.docx-0-Ensembl
Caption: **Table S2**  List of all 20 analytes selected during the discovery phase.(DOCX)  Click here for additional data file
Genes (19): ARID5B CRH EGR3 ETS1 GATA3 GNA12 IGF1 IGFBP2 IL1A LCT MAML3 NOB1 PCDH17 RHOF SHKBP1 STX2 TSC1 VEGFC XIAP
